Gene lists read by software from the paper's tables and supplementary files (Rummagene). Names were converted to human gene symbols, whatever the organism studied; row order is not kept.

Genes (110): PUM1, ASAP1, ITCH, PSEN1, PSMA1, EXT1, PIK3C2B, COL4A1, TANC2, L3MBTL4, CLEC7A, PHIP, EFNB2, PLXNA2, SETX, ROCK1, PIP4K2A, FERMT2, PRKCB, ABCA1, PBRM1, TAOK3, VSIG4, USP15, C2CD5, DOCK2, VWF, RALGAPA2, CCND3, BIRC6, EZH2, MERTK, SPRED1, PTPRC, CDK19, STRN3, PRKCH, SEMA3A, PAFAH1B1, CREBBP, MELK, CTDSPL2, BCAS3, PREX1, BARD1, GTF2I, EDA, PARVA, CDK5RAP2, IFI16, RNF149, RNF213, ATR, ASH1L, LRRK2, FYN, ATAD5, SCLT1, USP33, RASA1, CCDC14, PTK2B, HEG1, MAP1B, MYH9, CHST11, LGR4, DAAM2, TAB2, PTPN2, ERG, CUX1, RREB1, PLXNA4, NFAT5, GJA5, HECW2, SEMA6A, RIN3, TSPAN5, NSD1, BCL6, IQGAP1, ERC1, AVL9, CCDC88A, NFE2L2, RGL1, SH2B3, EGFR, PPP1R12A, ZFP36L1, STK39, ACACA, ARID2, ADAM12, RB1, PRKD1, TCF12, SYK, IRS2, RBPJ, LDLRAD4, SBF2, PIK3R3, MAN1A1, FER, AP3B1, JAK2, ATP2B1
Column: mmc1.xlsx-ST_6-Unnamed_88
Caption: Multimedia component 1

Genes (107): FYN, DOCK5, PIK3R5, ASH1L, ACSL1, EPAS1, ITGA6, SDCCAG8, ACACB, MAP2K1, ARHGAP6, SIPA1L3, MMS22L, RHOBTB3, PDS5B, FERMT2, FLNB, RELN, PHACTR1, MERTK, ETS1, FAM13B, RGS6, DGKD, PLCG2, SMAD1, ATAD2, RNF144B, RREB1, STAT3, CTBP2, RUNX1, MGAT5, PITPNC1, CELF1, ROCK1, ATRN, PUM2, SLC11A1, PDE3B, SYK, USP9X, IGF1, ANK3, CAMK1D, SNX13, PRKCB, RAP1A, JAK2, PTK2B, CYRIB, JARID2, ERG, PAK2, VAV3, XRCC5, CUL3, CLEC7A, BAZ1A, BUB1B, DACH1, CTDSPL2, KALRN, CCDC88A, PTPRC, ATG7, LIMS1, ADAMTS12, KIT, STAT4, PACSIN2, LRRK2, PUM1, BARD1, PIK3C2A, SEMA3D, VEGFC, EMB, UBE2K, PDE4D, PTPRF, ACAP2, SIPA1L1, CCM2, PRIM2, PPARG, ITPR1, HEG1, LAMA4, CLASP1, PRKD1, HMCN1, MYH11, CADM1, RAB10, BNIP3L, HECTD1, GJA5, ATP2B1, TAOK3, ACTR2, LRRFIP1, PARP8, COL4A2, TAOK1, IKBKB, NFKB1
Column: mmc1.xlsx-ST_6-Unnamed_89
Caption: Multimedia component 1

Genes (112): MCU, VPS13C, SEMA6A, ATF7IP, SMCHD1, RAP1A, SMG1, RAB10, ITSN2, CAB39, PLXNA4, JARID2, ZNF521, ATAD2, SOS2, SMAP2, MAP3K2, MS4A6A, NIPBL, PECAM1, FYN, PRKCH, SLIT3, ARHGEF7, MAP1B, MTDH, ARHGAP15, RB1, ACTN1, SYK, SH3PXD2B, ELK3, MAPK14, IGF1, ERC1, SEMA3A, PELI1, CCDC88A, ATG7, IQSEC1, ADAM12, ATP8B4, PARD3, RAPGEF1, LRRK2, FGD4, BIRC6, CTSB, SNX6, CIT, PLXNA2, PSEN1, RPS6KA2, PARP8, ALOX5, MGAT5, PTPRS, CLEC7A, ACSL1, SNX2, ADAM10, ATAD5, PPP2R5C, SKAP1, SETX, FERMT2, RREB1, PARP14, SAT1, FLNB, PHACTR1, CHL1, VAV3, CAPZA1, ASPM, FRYL, RTN3, PTPRE, PPARG, DGKD, TBC1D1, ROR2, LAMA4, CEP128, PIP4K2A, BRCA1, ENTPD1, ADIPOR2, MACF1, DKK2, XRCC5, CELF1, NRXN1, ADAMTS12, SMAD6, SPRED1, ACTR2, GJA5, MERTK, PCM1, IQGAP1, CNOT1, DIP2A, DOCK8, ROCK2, TAOK3, UBAC2, ATRN, RNF115, HEG1, AGTPBP1, ZBTB20
Column: mmc1.xlsx-ST_6-Unnamed_90
Caption: Multimedia component 1

Genes (109): APP, TBC1D5, BRWD1, SETX, EFNB2, ZBTB20, FAF1, STRN3, RB1, SPG11, PALMD, ABCA1, ATM, MGAT5, CBL, WWC1, ATAD2, GJA5, MECOM, SMAD6, ROCK1, SND1, IRS2, MTDH, RTN4, CTSB, ADAM12, COLEC12, ACTN1, PTPRC, SCLT1, ERG, DAAM2, ADAMTSL1, FMNL2, CEP192, MAPKAP1, ATF6, IGF1, ITPR1, ADIPOR2, ADIPOQ, XRN1, KIRREL3, SMAD1, PRKCA, CLASP1, PXDN, SMCHD1, ALOX5, ANKHD1, RAP1A, HEG1, HECW2, DPYD, BRCA2, ANGPTL4, PACSIN2, NSMCE2, FOXO1, SLC11A1, PPP2R5C, PHIP, ACSL1, CLEC7A, IRAK3, DIP2B, SPRED1, BRCA1, SYK, RPS6KA2, SRPK2, MAP3K3, DIP2A, PHACTR2, CUL3, ZFHX3, MAP2K1, IKZF1, KHDRBS1, ATR, PPARG, ATAD5, RASGRF2, STAT3, PTK2B, RGS6, RERE, PIK3C2B, FNIP1, NAIP, NRP2, IQSEC1, VEGFC, PDE1C, ARHGAP15, ARID1A, SUZ12, MTSS1, EDA, PRKCB, CAPZB, SNX9, KDM6A, SRSF4, SPPL3, RNF13, ABHD5, SEMA3D
Column: mmc1.xlsx-ST_6-Unnamed_91
Caption: Multimedia component 1

Genes (110): CUL3, DACH1, EPAS1, AP3B1, ANGPTL4, SDCCAG8, ITCH, DOCK8, ACVR1C, SMC4, CGNL1, CBL, ATM, MAP3K8, RTN4, TAOK3, GHR, FLNB, TANC2, BARD1, LARP4B, RELN, CREBBP, EPC2, CDH11, STAB1, TCF12, DIP2B, GRB2, PRKCH, LIMA1, ASAP1, ATF7IP, PRKCB, DPYD, PIAS1, CEP350, SNX6, NAIP, CALCRL, DYRK1A, TAB2, B2M, FRMD5, CCDC88A, MSR1, ROCK2, STAT4, STRN3, SNX2, PAFAH1B1, ANO6, DISC1, ADIPOR2, IRS2, PTPN2, SAMSN1, SLIT3, STX3, ROCK1, HEG1, ADIPOQ, ZNF521, ACTR2, ACAP2, SRGAP2, ANLN, USP25, MYH9, BRCA2, SEMA3A, RFTN1, DOCK2, AGBL4, PARVA, CCND3, ZEB2, PHACTR4, RAP1A, PLCG2, LDLRAD4, RAPGEF6, PDGFC, SLC12A2, NCAM2, DNM2, MBNL1, SEMA6A, STOX2, CAMK1D, ADAM10, ITSN2, PHKB, ATF6, RASA1, BCL2, CLEC7A, ABCA1, PARD3, XRCC5, SKAP1, KALRN, LAMA4, CAB39, MAP3K3, NCOR2, TBCK, SYK, ITPR1, IQGAP1
Column: mmc1.xlsx-ST_6-Unnamed_92
Caption: Multimedia component 1

Genes (106): CYRIB, LAMA4, SCLT1, JAK2, RTN4, PDE3B, SETX, SNX6, ARHGAP11B, AGTPBP1, MID1, ATF7IP, UBAC2, F13A1, ATP2B1, PIP4K2A, IGF1, CAPZB, ROCK2, PRKDC, BCL2, PTPRC, RHOJ, CAT, VPS13D, CUL3, MAPK1, FMNL2, HEG1, SMCHD1, NRXN1, MYCBP2, ADAMTS12, PIK3R5, CDK5RAP2, LDLRAD4, ADIPOR2, IL1R1, FRMD5, PUM2, SH2B3, BCL6, VAV3, PRKCH, PDS5A, ARID2, SOS2, SEMA3D, PCSK5, TCF7L1, SEC14L1, CTBP2, ADRA1A, SPG11, ATR, STIM1, RNF130, BUB1B, EMCN, BCL11B, AP3B1, RB1, ECE1, ELK3, XRCC5, FRYL, SMC5, TBC1D14, PLXNA2, L3MBTL4, DOCK2, ITPR1, TSPAN5, PRKCA, PDE4D, ACTR2, USP33, TAB2, MAP2K1, AKAP12, MCTP1, CKAP5, COL4A1, TAOK1, PHIP, PDE1C, PDGFC, ZFP36L1, ATG7, CCDC88A, CBFB, SLC1A3, DYRK1A, BCAS3, EPB41L4A, EZH2, CDC42SE2, MAP1B, HTT, PAFAH1B1, RAPGEF6, BIRC6, ENTPD1, DIP2A, DISC1, ATM
Column: mmc1.xlsx-ST_6-Unnamed_93
Caption: Multimedia component 1

Genes (112): RGS6, SLC11A1, SEMA6A, MYCBP2, MYH9, CBFB, PDS5B, SDCCAG8, VAV3, PRKCB, SPPL3, PECAM1, ROCK1, SPTLC2, JARID2, CTDSPL2, BRCA1, DOCK8, SLC12A2, EMB, TAB2, ITSN2, MCTP1, TAOK3, PARP14, HMCN1, COL4A1, GJA5, MAPK1, ATR, FRMD5, CHST11, STAT4, HIP1, PTBP2, RBPJ, PREX1, VPS13C, RAB31, PLXNA4, ADIPOQ, LRRK2, BCL6, AP3B1, HYCC1, PDE4D, SPG11, IRS2, BCAS3, SMAD6, ADRA1A, ASH1L, DNM2, HSPG2, MAPK14, CTSB, SOS1, CDC42SE2, NFE2L2, B2M, SNX2, VWF, CIT, ZEB2, ENTPD1, MNAT1, ARHGAP18, F13A1, ABLIM3, BAZ1A, NRXN3, PKN2, ALOX5, EZH2, RPS6KA2, MAN1A1, LYVE1, PACSIN2, APP, TBC1D22A, PPARG, MECOM, ANGPTL4, STARD13, LRRFIP1, ETV6, COL4A2, RNF149, IKBKB, CAB39, FAF1, CCDC88A, DISC1, CLTC, RTN4, ADAM10, BCL2, SMCHD1, IQGAP1, PTPRC, CELF1, RAP1A, TBC1D5, LDLRAD4, ITPR1, RB1, ZNF521, CLMP, CDC27, UVRAG, BACH1, EXT1
Column: mmc1.xlsx-ST_6-Unnamed_94
Caption: Multimedia component 1

Genes (105): KHDRBS1, PRKDC, MERTK, LRRK2, FMN1, ATM, SEMA3A, COL4A2, PTK2B, CDK5RAP2, CLASP1, NKAIN2, ASPH, BACH1, MCU, MECOM, PRKCA, PXDN, ADRA1A, CYRIB, SPG11, DIP2B, STX3, IQGAP1, ACAP2, VPS13D, DOCK2, FAR1, USP33, BRIP1, XRCC5, USP9X, EZH2, RREB1, PLCG2, LSM14A, BRCA1, JAK2, LNPEP, EPB41L3, CUL3, TAB2, NFKB1, SOS1, SNX6, AOAH, TCF7L1, MMRN1, ITGA6, ANGPTL4, ASH1L, ZFP36L1, PDE4B, FYN, APP, DOCK10, UBE2K, CNTLN, PLXNA4, PPARG, PARD3, FNIP1, EMB, SIPA1L1, MELK, ROCK1, CAMK1D, BAZ1A, CCNH, ATG7, BRCA2, ARID2, ARID1A, MRC1, LEPR, MTMR3, MCTP1, TCF12, IQSEC1, FER, COL4A1, PRKCH, ESR1, CHST11, MYH9, BTNL9, STAB1, BCL11B, MAPK14, POLA1, FLRT2, ST6GAL1, ATAD5, SPRED1, SMAD1, ASAP1, RNF13, PPP1R12A, SETX, MAP3K8, SLIT3, PECAM1, HEG1, MAPK8, CLEC7A
Column: mmc1.xlsx-ST_6-Unnamed_95
Caption: Multimedia component 1

Genes (108): CCNY, ARID2, EGFR, NFKBIZ, RASA1, MYCBP2, PLXNA2, ABLIM3, XRN1, FMNL2, SLIT3, NCAPG2, BARD1, STARD13, MSR1, COL4A2, CYRIB, ATF6, DISC1, ETS1, ATXN1, LYVE1, CHST11, ARHGAP15, HECW2, YAP1, CELF1, ANO6, BCAS3, PIP4K2A, SEMA3D, LDLRAD4, STX7, CIT, FERMT2, USP9X, ROCK1, BRCA2, SPRED1, PHACTR4, CTDSPL2, MGAT5, PRICKLE2, EZH2, SRGAP2, VEGFC, TAOK1, SPG11, EYA2, FAR1, CLEC7A, CTSB, DOCK10, FABP4, SYK, PAFAH1B1, PTPN2, ASH1L, MAPK14, MECOM, SIPA1L3, XRCC5, AGFG1, CUX1, ATAD5, KCNIP2, PTPRC, BCL2, BUB1B, LARP4B, KIT, ROCK2, SCLT1, TAF15, PPARG, ITPR1, MAP2K1, ANK3, ABR, PCSK5, EPB41L3, FCHSD2, MAPKAP1, BRCA1, ATM, CBFB, TCF7L2, MERTK, ASAP1, CR1, C2CD5, PIK3C2A, DOCK5, ACVR1C, ZFHX3, DENND4C, FUS, POLQ, PDE1C, PTPRE, MYH9, IRAK3, BCL6, PLCG2, SPPL3, PSEN1, FAR2, RGS6
Column: mmc1.xlsx-ST_6-Unnamed_96
Caption: Multimedia component 1

Genes (107): MAPK1, TAOK1, ELK3, KALRN, FAR2, MYH9, ADAMTS12, ASH1L, EZH2, PRKCB, SDCCAG8, HIP1, FABP4, CKAP5, NRXN1, AP3B1, LRRK2, BAZ1A, ATXN1, RPS6KA2, FMN1, TBC1D1, PCSK5, EGFR, IQGAP1, CAB39, DOCK10, CHL1, SOS2, ACACA, ABCA1, ZFP36L1, ATP2B1, CBL, ESR1, PHIP, ITCH, B2M, TAB2, MYCBP2, HTT, BTNL9, ADAM10, MYO5A, PPARG, SLC11A1, BRCA2, MTSS1, PTK2B, STX8, DENND1A, PSMA1, TBC1D5, FNIP1, RTN4, ZNF609, SYK, PDE4D, NAIP, PTPRF, PAFAH1B1, FYN, ROCK2, BRIP1, ATM, MAP3K3, HIF1A, RB1, YAP1, PRKDC, DKK2, LDLRAD4, TAOK3, CLASP1, MGAT5, GTF2I, BCL2, RNF144B, FER, SKAP1, ITSN2, PHACTR4, ETV6, BBS9, SRGAP2, MYH11, FOXO1, ENG, MAST2, ATR, CNOT1, FERMT2, SEMA6A, BCL6, PLXNA2, FARP1, PHACTR1, GRIP1, PELI1, ETS1, DNM2, SLC12A2, CLEC7A, DIP2B, OSMR, PPP1R12A, ASPM
Column: mmc1.xlsx-ST_6-Unnamed_97
Caption: Multimedia component 1

Genes (99): CAB39, MACF1, PTPN2, KIRREL3, HECTD1, HAS1, RREB1, SPPL3, TAOK3, ABCA1, GHR, CBL, SLIT3, EPS15, JAK2, ADIPOQ, MAPK1, FARP1, PKN2, LRRK2, CCDC88A, SIPA1L3, PTPN14, GTF2I, ACSL1, PRKDC, IFI16, GIGYF2, FYN, DOCK8, KIT, SEMA3A, MAPK8, PTPRS, BCL11B, SUZ12, BRCA1, PSEN1, PLXNA4, ATRN, IKZF1, BRWD1, CAMK1D, B2M, CLEC7A, DISC1, SNX13, FLRT2, AKAP12, CNOT1, PDE4D, BACH1, PRKCH, POLQ, ATAD2, ACTN1, DHRS3, NRXN3, NRXN1, SMCHD1, PBRM1, MECOM, FOXK2, TAOK1, NAIP, ABHD5, FNIP1, DENND4C, TBC1D5, AGTPBP1, FLT1, MERTK, TBL1XR1, SMAD6, SETX, DOCK9, ALOX5, VPS13D, ARHGAP11B, PDGFC, MAGI2, HNRNPC, LYVE1, RTN4, CLASP1, ATR, FRMD5, MELK, MGAT5, ETS1, CCNY, PRKD1, BCL6, FERMT2, CR1, RASA1, SMAD1, ANO6, PECAM1
Column: mmc1.xlsx-ST_6-Unnamed_98
Caption: Multimedia component 1

Genes (102): VEGFC, SEMA3D, RNF111, ZFHX3, FRMD5, PSEN1, PRKCA, EGFR, AVL9, GIT2, AP3B1, ATAD5, EFNB2, TTC17, ENG, MYH9, IKBKB, RNF130, MAP2K1, CR1, ADIPOQ, NCAPG2, SNX2, DGKD, PTK2B, ABLIM3, DECR1, HIVEP3, PCM1, CCND3, FERMT2, ACACB, BRCA2, MBNL1, NIPBL, ADRA1A, GRB10, ACSL1, MAPKAP1, RBM47, ESR1, BCL2, SOS1, RASA1, CLEC7A, APP, TAOK1, LRRK2, CALCRL, ARHGAP18, IGF1, NAIP, ACACA, RAP1A, CGNL1, FOXO1, PTPRC, NRP2, UBAC2, HNRNPU, PTPRB, ETV6, TAB2, PTPRF, STAT4, CNOT1, UBE2K, ATRN, F13A1, PDGFC, SGK3, CDC27, FYN, NCAM2, NFE2L2, FOXK2, HECTD1, SOS2, BCL11B, PECAM1, LDLRAD4, LSM14A, EDA, ACVR1C, IQSEC1, SPECC1L, CBFB, CDK19, HERC1, EHMT1, ASPM, DOCK11, BRCA1, BUB1B, STOX2, HIF1A, EXOC6, PIK3C2B, MTDH, NRXN3, TAOK3, PREX1
Column: mmc1.xlsx-ST_6-Unnamed_99
Caption: Multimedia component 1

Genes (104): NRXN1, SPG11, BCL2, LGR4, EPAS1, RHOBTB3, RAB31, STARD13, RBPJ, NUS1, IL6ST, RNF149, EYA2, CCND3, NSD1, TAOK3, MAP2K1, PTPRS, FERMT2, FABP4, DOCK5, PIP4K2A, FLT1, DISC1, RTN4, BIRC6, ACVR1C, ADRA1A, RELN, KALRN, CLTC, ASH1L, CLEC7A, IKBKB, RB1, SRGAP2, BRIP1, EPB41L4A, LRRK2, PTPN2, PSEN1, LIMS1, PRKCB, ARID2, IGF1, TAOK1, PHACTR1, BTNL9, CAMK1D, MAN1A1, SMAD6, ADAM10, CBL, USP15, EZH2, CCDC88A, CDK19, MAP3K3, CD96, PRKCA, SPPL3, ADAMTS12, IKZF1, ACSL1, ATG7, C2CD5, ITIH5, DOCK8, AGBL4, DNAJC13, BCL6, CD247, PARVA, PLCG2, CR1, PDS5B, IQGAP1, SEMA6A, UBE2D2, PTK2B, FLRT2, CREBBP, HAS1, VAV3, IRS2, HTT, NFE2L2, PDGFC, IL1R1, ATF6, MGAT5, CAB39, SH2B3, VPS13C, UBE2K, GIT2, ADAM12, TCF7L2, NCAPG2, USP9X, PCSK5, ITGA1, BACH1, PIK3C2B
Column: mmc1.xlsx-ST_6-Unnamed_100
Caption: Multimedia component 1

Genes (99): HTT, CDK5RAP2, SIK2, CTSB, BRCA1, PAK2, HMCN1, IKBKB, PELI1, ERC1, MLXIPL, ATF7IP, RERE, ATR, SMAD1, MERTK, RNF149, ATP2B1, JAK2, NRXN3, ZNF521, BCL2, BUB1B, PDE4D, TANC2, DNM2, BCAS3, C2CD5, FER, ROCK1, IQGAP1, CCNY, PLCG2, FERMT2, TAOK3, PDE3B, ROCK2, SRGAP2, STARD13, MAN1A2, HIF1A, FRMD6, CAPZA1, LIMS1, DOCK2, MACF1, RBPJ, GRB2, ACVR1C, MAP3K3, PRKD1, NAIP, GRB10, XRCC5, PRKCH, FOXO1, RHOJ, BARD1, RBL1, CCDC88A, BCL6, SKAP2, PUM2, CBFB, ETS1, USP9X, YAP1, LPL, EGFR, IGF1, MCF2L, SSH2, MBNL1, MAPK1, CHST11, AKAP12, PTK2B, RUNX1, IFI16, ADIPOR2, MAGI2, PLXNA2, DIP2B, CD96, LGR4, MCU, MYCBP2, VTI1A, LYVE1, PAFAH1B1, NIPBL, TCF12, EZH2, ELK3, RAB7A, CTBP2, CNOT1, ADIPOQ, UBE2K
Column: mmc1.xlsx-ST_6-Unnamed_101
Caption: Multimedia component 1

Genes (108): SPRED1, PCM1, IL1R1, ADRA1A, HERC4, SMAD6, CYRIB, KIT, RUNX1, INPP4A, NRXN1, PIP4K2A, VEGFC, MAPK8, WAC, LIMS1, ATR, CNTRL, FER, ADIPOR2, ROR2, RCSD1, HIF1A, RB1, DISC1, SIPA1L1, EHMT1, PTPN14, FLRT2, AOAH, MDFIC, FOXO1, NFE2L2, RTN4, USP9X, PTPN2, CCNH, TBL1XR1, ITGA1, IQSEC1, DIP2B, CAB39, APP, STIM1, CLASP1, MAP2K1, MGAT5, MNAT1, C2CD5, CDC42SE2, IFI16, PCOLCE2, FYN, BARD1, RPS6KA2, TAOK1, PALMD, EPB41L3, PECAM1, PHIP, MCU, ATM, MAPK1, CIT, BRCA1, COLEC12, RPS6KC1, NSD1, MMRN1, CCDC88A, PPP1R12A, FAF1, MGLL, SNX9, CDC27, GHR, SOS2, ST6GAL1, ADIPOQ, CAPZB, BCL6, MTDH, HIP1, STAT3, UBE2R2, PTPRC, CELF1, NIPBL, SORT1, DHRS3, PLXNA2, SLIT3, JAK2, ETS1, IKBKB, KHDRBS1, HECW2, ERG, PDGFC, ENG, JARID2, PARP14, RAB10, CUL3, PPARG, RNF149, STAG1, STX3
Column: mmc1.xlsx-ST_6-Unnamed_102
Caption: Multimedia component 1

Genes (103): CBL, RBPJ, PDE4B, BACH1, TAOK3, PRKCH, DEK, PARVA, GHR, IGF1, ADRA1A, LEPR, BRCA2, SEMA3A, RNF13, PHIP, MGAT5, MID1, CCDC88A, PRKCA, TAB2, SOS1, EXOC4, TCF7L1, ATXN1, UBE3C, CLEC7A, FLNB, ZEB2, SYK, ASPH, VCAN, PXDN, TACC3, TANC2, SLC9A9, SPRED1, KDM6A, NCOR1, RIN3, F8, IKBKB, RSRC1, NAIP, STX3, PLCG2, RAB10, BIRC6, ANO6, MAPK14, CHST11, CYRIB, FAM13B, ITGA9, CREBBP, CDK19, ACSL1, SLC1A3, PHACTR1, MAP3K3, INPP4A, CUX1, ATM, NUS1, UVRAG, IKZF1, MPP7, NRXN3, FYN, CDK5RAP2, UBE2K, ANGPTL4, FABP4, LIMS1, PIK3R3, IQGAP1, ASAP1, MAGI2, IQSEC1, NFE2L2, PTPRB, C2CD5, CAMK1D, MCF2L, DISC1, CUL3, CTSB, SRPK2, LPL, EPB41L3, ADAMTSL1, LRRK2, PABPC1, PIAS1, RAP1A, ADIPOQ, PLIN5, SMAD6, MAPKAP1, MTHFD1L, ESR1, KIT, ADAM10
Column: mmc1.xlsx-ST_6-Unnamed_103
Caption: Multimedia component 1

Genes (95): CTBP2, NFAT5, BCKDHB, BCL2, SMAD6, ROCK1, PRKDC, ZSWIM6, CAB39, ABCA1, CCDC88A, KCNIP2, SEMA3D, ATXN1, RUNX1, VEGFC, PIK3C2A, PHKB, SAMHD1, RB1, LGR4, NCAPG2, FERMT2, FLT1, MAPK1, PTPRC, MAN2A1, CDC27, B2M, TTC17, GRIP1, DOCK5, IGF1, ADIPOQ, PPARG, FARP1, SOS1, CDH11, COL4A1, ADRA1A, ETS1, IKZF1, CNOT1, PRKD1, MAPKAP1, EGFR, NCOR1, LSM14A, DGKD, PDE3B, KIT, CUL3, CBL, BRCA1, PDGFC, TAOK1, SUZ12, KALRN, TCF7L1, DIP2B, PLXNA2, PAFAH1B1, SAMSN1, RNF213, USP15, BRIP1, YAP1, CDK5RAP2, HIP1, PLXNA4, DIP2A, SYK, MBNL1, MGLL, BARD1, CELF1, PAK2, PRKCA, CREBBP, NAIP, APP, ETV6, NFE2L2, IQGAP1, XRCC5, HEG1, PITPNC1, NRXN1, ROCK2, EYA2, EZH2, LRRK2, PHACTR4, IRAK3, FMN1
Column: mmc1.xlsx-ST_6-Unnamed_104
Caption: Multimedia component 1

Genes (99): PRKD1, PCM1, BCL2, USP33, ITCH, PIP4K2A, FOXO1, FGD4, RNF130, RAPGEF1, CDKAL1, DISC1, ADIPOQ, ECE1, PLXNA4, CR1, GHR, CUX1, SEMA6A, PPP2R5A, JAK2, MERTK, CTDSPL2, CLEC7A, LPL, MAN2A1, MYO9B, SPRED1, SETX, USP3, PHACTR1, MAGI2, TAOK3, BRCA2, CTSB, TBXAS1, B2M, FER, PIK3R3, HAS1, SGK3, MACF1, LIMS1, GRB10, PPARG, PTPN14, AGTPBP1, MAPK14, ROCK1, NR3C1, CAMK1D, BCL11B, PTPRS, ASAP1, PKN2, L3MBTL4, VEGFC, SAT1, ITPR1, MAP2K1, RREB1, CAB39, TTC17, CDK19, NRP2, ADAM10, ELK3, USP9X, ESR1, PSEN1, ADRA1A, PI4KA, CDK5RAP2, CCDC88A, EMP1, MYCBP2, ANO6, SAMHD1, FAF1, PARP14, NRXN1, DOCK8, ZBTB20, ZNF609, ABCA1, NIPBL, IRAK3, COL4A2, STARD13, FYN, VSIG4, CCM2, RTN4, BAZ1A, NCOR1, ROR2, TANC2, PDGFC, DNM2
Column: mmc1.xlsx-ST_6-Unnamed_105
Caption: Multimedia component 1

Genes (102): CUL3, RREB1, ATP9A, DIP2B, RELN, ROCK2, KIT, PDE4B, PRKCB, FERMT2, BUB1B, YAP1, FLRT2, PREX1, NFE2L2, ACTR2, FNIP1, NFAT5, IGF1, CREBBP, DOCK11, ALOX5, CDK5RAP2, ADAM10, KYNU, NIPBL, AP3B1, MAP3K3, VEGFC, PPP2R5C, ARHGAP11B, PAFAH1B1, RBPJ, SMC5, FMNL2, FCHO2, IQSEC1, WAC, HERC4, CAT, RRAS2, MTSS1, PRKD1, PPARG, ANK3, PTBP2, SLIT3, PIP4K2A, HIF1A, EMB, USP32, FER, SYK, SMAD1, PIK3R5, AKAP12, MACF1, NSD1, SAMSN1, GRIP1, MAP2K1, ADRA1A, PDE3B, ZBTB20, DHRS3, PELI1, PITPNC1, TTLL5, BCL2, MAPK1, BCL11B, RASGRF2, BCAS3, CLEC7A, DYRK1A, RASA1, PLXNA4, DOCK2, CBL, TBC1D5, JAK2, PRKAR2B, SAT1, LPL, PTPRB, MCTP1, ITGA1, MTDH, CIT, RNF149, XRCC5, PSMA1, CENPK, CAMK1D, CHST11, MGAT5, DOCK5, SH2B3, BRCA1, EXT1, STAT3, CNOT1
Column: mmc1.xlsx-ST_6-Unnamed_106
Caption: Multimedia component 1

Genes (101): PHACTR1, DYRK1A, PRKCB, LDLRAD4, RAPGEF1, SLIT3, ABCA1, NUS1, NRXN1, ETV6, AGTPBP1, ZFP36L1, SNX9, USP9X, PHIP, SMG1, PHACTR4, ROCK2, PRKCH, PPARG, SH3PXD2B, DENND4C, APP, CCND3, MECOM, JARID2, PTK2B, ZFHX3, ARHGAP18, KYNU, ZEB2, ROR2, PSEN1, SMAD6, SOD2, IGF1, PTPRF, BRCA2, CHL1, FNIP1, CENPP, DISC1, PDGFC, CTBP2, PLXNA4, STAT3, COL4A1, DOCK10, MAPK1, STOX2, CNOT1, RERE, HIF1A, ELF2, MCF2L, GIT2, NRP2, ZBTB20, FOXO1, SPECC1L, RFTN1, SLC11A1, PLIN5, SH2B3, GHR, CAB39, CR1, IRS2, PXDN, EGFR, AKAP12, BCL6, PKN2, LIMA1, PAK2, RUNX1, CLEC7A, CAT, RHOJ, NSF, TUBGCP3, RNF149, APOLD1, IL1R1, ADAM10, CCDC88A, PTGER3, PAFAH1B1, FMNL2, CALCRL, MPP7, NAIP, ANKRD11, DIP2A, ATXN2, HECW2, HNRNPA2B1, ELK3, CBL, SPRED1, CIT
Column: mmc1.xlsx-ST_6-Unnamed_107
Caption: Multimedia component 1

Genes (99): DGKD, RASA1, ETS1, ZNF609, VAV3, SYK, SIPA1L1, SMG1, BBS9, MAPKAP1, RBPJ, CLASP1, UVRAG, IGF1, TAOK1, ASH1L, KIRREL3, CRLS1, SNX13, PAK2, DYRK1A, NRP2, EMCN, PTPRF, SEC14L1, MAGI2, COL4A2, EPB41L3, MERTK, CCM2, IKBKB, TANC2, AGBL4, SLCO2B1, CEP152, PIAS1, CLEC7A, PKN2, DOCK5, PTK2B, MLXIPL, PTPRE, PABPC1, HIP1, EPC2, CAMK1D, SIPA1L3, MYCBP2, PRKD1, MYH9, VMP1, HIVEP3, CUL3, LRRK2, SRGAP2, PTPRC, APP, ANO6, FERMT2, RHOBTB3, PPARG, PTPRS, PDGFC, XPO1, ANLN, LDLRAD4, ACTR2, RPS6KA2, SNX9, DOCK2, CAB39, LGR4, RASGRF2, RNF111, EHBP1, COLEC12, PELI1, HTT, PRKDC, CREBBP, HIF1A, GTF2I, STAT3, CALCRL, AP3B1, HNRNPC, RRAS2, PAFAH1B1, CCNH, MGLL, CD96, ACAP2, NFE2L2, PTPN2, PRKCH, NRXN3, HERC1, HYCC1, LCOR
Column: mmc1.xlsx-ST_6-Unnamed_108
Caption: Multimedia component 1

Genes (99): ARID1A, CR1, PDE4D, CDK19, CBFB, ZNF207, RALGAPA2, RBPJ, PTGER3, PAK2, NIPBL, GHR, PBX3, PTPRS, NCAM2, ELK3, ROCK2, ETV6, ESR1, CTDSPL2, ZNF521, RTN4, PCM1, FYN, SNX6, MAGI2, SPG11, DOCK5, STAB1, CLEC7A, HNRNPU, PSMA1, PREX1, MAP2K1, VEGFC, FABP4, EHMT1, IQSEC1, SKAP1, CEP192, SPRED1, RUNX1, PGM5, CUL3, CAMK1D, ITCH, CRLS1, ABCA1, NFE2L2, SEMA3A, XRCC5, SLIT3, PIK3R5, PARVA, HNRNPA2B1, EZH2, PIK3R3, NCOR1, VWF, EMCN, LDLRAD4, RFTN1, RAB10, ASAP1, LRRK2, ADIPOQ, MNAT1, LDB2, TAOK3, ASPM, SOD2, HECTD1, VPS13C, PSEN1, CHST11, PRKCA, DNM2, AGTPBP1, NRXN1, IQGAP1, ACTR2, HSPG2, ATR, KALRN, IPO9, PRKD1, SOS1, ROR2, PTPRC, FLRT2, MSR1, BCL2, CTBP2, AP3B1, RIN3, SORT1, DEK, CREBBP, RERE
Column: mmc1.xlsx-ST_6-Unnamed_109
Caption: Multimedia component 1

Genes (99): PTPRS, JAK2, CBL, LRRK2, FRMD6, PHACTR1, PITPNC1, BBS9, SMCHD1, UBAC2, VCAN, STARD13, HOOK2, PPP6R2, DIP2A, ADRA1A, RASGRP3, ACVR1C, CLTC, SEC14L1, STRN3, PSEN1, EPC2, MACF1, CUL3, PAFAH1B1, PARP14, PLSCR4, SYK, ELK3, BCL6, CEP350, MAP2K1, PDE3B, ADAM10, NRXN1, FERMT2, HTT, MAN2A1, PRKD1, CBFB, FOXO1, SAT1, MAP3K2, ROCK2, BARD1, RUNX1, EMP1, ACTR2, PDE4B, MTSS1, DOCK8, VTI1A, MCU, MTMR3, PTK2B, FAF1, AP3B1, CTBP2, PECAM1, ROCK1, CELF1, RB1, PLXNA4, IKZF1, BCAS3, SLC1A3, FER, PCM1, FLRT2, ATM, CADPS2, SKAP1, STAT3, MERTK, SRPK2, SOS1, SIK2, PREX1, ARHGAP11B, UVRAG, SEMA3D, LGR4, DENND1A, OSMR, RTN4, RASSF8, LEPR, EXT1, IGF1, ARID2, EPS15, SIPA1L1, ALOX5, ETS1, SOD2, ESR1, SPTLC2, ATAD5
Column: mmc1.xlsx-ST_6-Unnamed_110
Caption: Multimedia component 1

Genes (100): EDA, FARP1, NCOR1, MMRN1, TAOK3, DNM2, PIK3C2B, HSPG2, MAP3K3, ATF6, VWF, PAK2, AGTPBP1, SOS1, LSM14A, PPP6R3, PHACTR4, USP3, ABCA1, DOCK5, FLRT2, ITGA9, ITGA6, EZH2, DGKD, ASH1L, UBR5, BIRC6, LIMS1, AP3B1, PTPN2, SOD2, IQSEC1, STAT3, DIP2A, CHD1, GHR, IFI16, JARID2, KIT, ARID1A, ATG7, SMCHD1, TAB2, PLIN5, CAT, PSEN1, DENND1A, RBM47, EXOC6, ATXN1, AKAP12, PTK2B, ZBTB20, PDE4B, DEK, LAMA4, RTN4, PIK3C2A, CCDC88A, PTPRF, CTDSPL2, RAPGEF1, VMP1, MAP3K2, ARID2, HIP1, SLC1A3, CLASP1, PXDN, HECW2, ROCK2, FYN, DENND4C, STIM1, PPFIBP1, SPRED1, LGR4, STAT4, HIF1A, FANCI, NRXN3, RREB1, WAC, MSR1, MBNL1, ADIPOQ, ADAMTSL1, RELN, FERMT2, PRKD1, TANK, CGNL1, PELI1, NRXN1, KIF11, SEMA6A, LDB2, ITSN1, MAP2K1
Column: mmc1.xlsx-ST_6-Unnamed_111
Caption: Multimedia component 1

Genes (102): DGKD, PPP1R12A, MCU, ROR2, STAT3, KHDRBS1, RIN3, ATAD2, PHIP, LIMS1, YAP1, PBX3, KCNIP2, LDLRAD4, PLCG2, B2M, ATR, CUL3, ASH1L, MAPK1, KALRN, ATF6, DIP2A, RTN4, IGF1, FNIP1, ZNF536, FANCI, PTPRS, MYH11, CUX1, PKP4, SORT1, ABCA1, MNAT1, RHOJ, ARHGAP11B, PREX1, CDK5RAP2, SOX5, ELK3, HYCC1, FOXO1, EZH2, VPS13C, LIMA1, RBPJ, CDH11, RELN, CDC27, LEPR, SYK, CTSB, USP33, DNM2, RASGRF2, FER, UBAC2, USP25, SOS1, HIVEP3, FBXL5, PKN2, VSIG4, AP3B1, TBCK, BRCA1, ALOX5, IKBKB, ARID2, CLEC7A, ADRA1A, DISC1, PPARG, SGK3, XPO1, APP, HSPG2, CADPS2, ATG7, MTHFD1L, MAP3K3, ITGA9, PTK2B, TBL1XR1, TAOK1, MTSS1, CHD2, LDLRAD3, PIP4K2A, RASA1, SDCCAG8, PRKDC, SMAD1, FERMT2, IKZF1, DYRK1A, MAP3K8, DENND4C, RAP1A, PELI1, MPP7
Column: mmc1.xlsx-ST_6-Unnamed_112
Caption: Multimedia component 1

Genes (102): MLXIPL, NRXN1, KNTC1, AGBL4, PPP2R5A, CELF1, TCF7L2, GRIP1, PIAS1, CALCRL, PREX1, PCOLCE2, NFAT5, AGTPBP1, MCU, BIRC6, COLEC12, ACTR2, ARID2, MON2, RFTN1, MTDH, ZFP36L1, ASAP1, CADM1, RPS6KA2, ECE1, STAT3, MAPK14, ASPM, IQGAP1, MACF1, PRKCB, DIP2B, FLRT2, DOCK2, PIK3C2A, SOX5, ITGA6, PLXNA2, ATAD5, TANK, PSEN1, ROCK1, ARHGAP11B, FNIP1, ELF2, CDK19, RRAS2, RUNX1, RGS6, PIP4K2A, PRKDC, SMG6, TBC1D14, ARHGAP18, MAPK1, XRN1, CTSB, TAOK3, PTPN2, GHR, RBM47, CIT, PCM1, BCL11B, MAP3K8, MAOA, SORT1, PPP1R12A, ASAP2, ASH1L, USP15, KALRN, RHOJ, FAF1, HYCC1, DENND4C, WAC, EDA, PSMA1, NFE2L2, RB1, KIT, PHIP, STOX2, STX3, ABR, LRRK2, GRB2, YAP1, IRS2, ATP2B1, MYCBP2, SH2B3, DNM2, FBXL5, RERE, DNAJC13, EHMT1, BRCA2, SGK3
Column: mmc1.xlsx-ST_6-Unnamed_113
Caption: Multimedia component 1

Genes (100): PARVA, BCL2, UBR2, CKAP5, SEC14L1, HIF1A, PUM2, CDK17, DNM2, SOS1, AGTPBP1, SMAD6, GRB2, VPS13C, EPC2, TCF7L2, YAP1, LRRK2, LYVE1, BBS9, MAPK8, FBXO11, UBE2D3, AP3B1, RTN4, PLXNA4, PSEN1, FLRT2, ARID2, PRKD1, UBE2K, PRKAR2B, ANK3, PTPRS, EXT1, ASPH, IRAK3, CDK5RAP2, SKAP2, USP33, RBL1, KIT, ST6GAL1, PKP4, DNAJC5, EGFR, PTK2B, ATR, MAPK1, TSPAN5, EMCN, NRP2, NRXN3, CUX1, IGF1, RBPJ, RPS6KA2, PRKCH, PIK3R5, ATF6, MYH11, LPL, DIP2B, PPP2R5C, SEMA3A, ASH1L, ZBTB20, ETV6, TBC1D1, MAPK14, PLIN5, CHST11, CR1, CYRIB, XRCC5, BRCA1, NFAT5, ARHGAP18, DYRK1A, RREB1, PHACTR4, SOD2, FRMD6, MAN2A1, BCAS3, ATAD2, CLEC7A, DOCK11, SMYD3, FAF1, ZFP36L1, OSBPL1A, SIPA1L1, MACF1, FOXK2, HNRNPA2B1, MNAT1, MID1, SRGAP2, BUB1B
Column: mmc1.xlsx-ST_6-Unnamed_114
Caption: Multimedia component 1

Genes (94): NCOR2, PTK2B, JAK2, DOCK8, ABR, HECW2, FKBP5, CBL, PRKCB, PPARG, BCL6, BCAS3, CADM1, FCGR2A, CDH19, TCF7L1, VAV3, NFAT5, HIF1A, HSPG2, PTPRC, ASH1L, ROCK2, MAPK8, CAB39, SOX5, GRIP1, HTT, EDA, USP15, VSIG4, CREBBP, MLXIPL, ROCK1, IFI16, DISC1, PRKCA, ZFP36L1, ACTR2, ATF7IP, DKK2, MAGI2, ADAMTS12, RUNX1, MTDH, SOS1, FRMD6, RELN, MAST2, ALOX5, BACH1, CDKAL1, PXDN, PPP1R12A, MYCBP2, UBR2, ABHD5, SDCCAG8, MAP2K1, VWF, PTBP3, SSH2, CRIM1, NRP2, BCL2, CLASP1, STAT3, CNOT1, PDE3B, DOCK10, EZH2, PRKDC, SEMA3A, MGAT5, APOLD1, RAP1A, CYRIB, EGFR, ATP2B1, SAT1, ATAD5, UBR5, PTPN2, DOCK5, SPRED1, SEMA3D, PPP6R2, ANK3, SLC11A1, FUS, IRS2, MAPK14, DNM2, PLXNA4
Column: mmc1.xlsx-ST_6-Unnamed_115
Caption: Multimedia component 1

Genes (97): CR1, ZFHX3, ANKRD11, NRP2, ASTN2, BCL6, ITGA9, CELF1, SEMA6A, LEPR, SGK3, PTPN2, STAT3, PSEN1, MAPK8, CHL1, ASPM, PUM2, ETV6, GIGYF2, IKBKB, ATF6, LDB2, NAIP, CAMK1D, ETS1, FAF1, RNF13, MAPK1, NIPBL, RAB2A, CCDC88A, DOCK8, MAP3K3, SIPA1L1, FANCI, MAPKAP1, CLTC, SNX9, RPS6KC1, LGR4, MAGI2, CDK17, SMCHD1, IL1R1, SEMA3D, ZNF521, ELF2, XRCC5, PTK2B, YAP1, BRCA1, ACTN1, MERTK, ARHGAP11B, ATRN, RASA1, ADIPOQ, USP33, HIF1A, RHOJ, EXT1, NFE2L2, EDA, BCL2, ATR, USP9X, SYK, ABHD5, ELK3, PRKCH, LRRK2, PPARG, NUS1, HECW2, MTDH, PTPRE, TCF7L2, CADPS2, ATF7IP, PLXNA4, ATP2B1, RGS6, ACSL1, PGM5, VEGFC, AGTPBP1, CUL3, STARD13, DAAM1, PTPRF, NRXN1, DOCK9, PPP6R3, FNIP1, SOS2, DYRK1A
Column: mmc1.xlsx-ST_6-Unnamed_116
Caption: Multimedia component 1

Genes (103): ALOX5, PTBP2, MAPK14, ZNF536, IL6ST, VCAN, CTSB, FBXL5, BACH1, RIN3, PTPRE, PIEZO2, CHL1, SRPK2, FYN, RSRC1, SLIT3, ADAM12, ROCK2, CREBBP, NR3C1, EHBP1, ATAD5, AP3B1, ACTN1, RALGAPA2, MAPKAP1, ACACB, RPS6KA2, SMAD1, PIK3C2A, LIMS1, NRXN1, CBFB, GRB2, HNRNPA2B1, GATAD2B, SEMA6A, HYCC1, EZH2, ATF7IP, PTK2B, MAP2K1, PRKD1, RAP1A, RABGEF1, EFNB2, CDK5RAP2, DKK2, EDA, ASH1L, RELN, ACVR1C, PPP2R1B, EPC2, ROCK1, MCU, RAB10, MAST2, PAFAH1B1, NFE2L2, LDB2, ATM, PRKDC, ZSWIM6, CYRIB, CIT, BIRC6, HNRNPU, HIVEP3, MVB12B, SPRED1, PDGFC, DEK, SRGAP2, CNOT1, SOS1, MAPK1, TANK, KIT, HTT, FANCI, ATR, BCL6, IQGAP1, PTPRC, ITGA6, PTPRS, ADAM10, PPP2R5A, ESR1, BRIP1, KIRREL3, YAP1, PPARG, KALRN, ACSL1, NUS1, MGAT5, MAGI2, PRKCA, ATP9B, ADRA1A
Column: mmc1.xlsx-ST_6-Unnamed_117
Caption: Multimedia component 1

Genes (99): RHOJ, C2CD5, CNTLN, PAK2, PRKAR2B, SYK, PRKCA, IFI16, CALCRL, IKZF1, HTT, BARD1, PLSCR4, RALGAPA2, ABCA1, AP3B1, ANK3, EGFR, FLRT2, ATF6, PXDN, MAST2, B2M, RERE, BNIP3L, BRCA2, SGMS1, MELK, ADAMTS12, AKAP12, SNX9, SAMSN1, MAOA, CIT, BACH1, EPAS1, KALRN, SMAD1, MTSS1, ROR2, ACVR1C, RAP1A, RBPJ, MAPK1, LPL, RHOBTB3, NIPBL, MCU, TSPAN5, FERMT2, CLEC7A, GRB2, NRIP1, CBL, NRXN1, TCF7L2, PAFAH1B1, MACF1, FAF1, DGKD, PTK2B, PTPN2, IL18R1, FBXO11, APOLD1, DOCK9, JAK2, MERTK, ITLN1, FBXL5, SEMA3A, RPS6KA3, EZH2, SMCHD1, MYO1F, PSEN1, SSH2, PSMA1, ZEB2, ATR, HECTD4, DIP2B, RB1, NFATC3, CTBP2, ADIPOQ, KIRREL3, FER, NFE2L2, ACSL1, UVRAG, SUZ12, ROCK1, NFKB1, RASGRP3, IRAK3, PKP4, PIK3C2A, ANO6
Column: mmc1.xlsx-ST_6-Unnamed_118
Caption: Multimedia component 1

Genes (100): MID1, MGAT5, VAV3, MELK, TACC3, HOOK2, BACH1, ARHGAP18, ZSWIM6, NIPBL, FKBP5, NFKBIZ, FNIP1, NAIP, RREB1, MCU, CNTRL, BCL11B, RB1, HP1BP3, CLEC7A, ZNF609, NRXN1, ZNF536, RPS6KA2, PUM1, ARID1A, SOS1, CHL1, SGK3, JAK2, PTK2B, ARID5B, PTPRE, FOXO1, ATP2B1, CAB39, MYO9B, ACTR2, USP9X, PDE3B, ABR, HERC1, BAZ1A, PRKD1, NRXN3, ADAMTS12, RNF111, BRIP1, SEMA3D, ADRA1A, PARP14, NCAM2, UBR2, SH2B3, FAM13B, ITCH, RASGRP3, MPP7, SNX9, RNF149, DISC1, MAPK14, NCAPG2, KIT, CCDC88A, CUL3, MBNL1, EFNB2, RAB10, DYRK1A, PUM2, RNF115, ATR, STAT3, CAT, NSF, PHACTR1, EMCN, RASA1, APP, HIF1A, ERC1, ATG7, MACF1, NCOR1, PIK3C2A, CNOT1, KHDRBS1, RTN4, ROCK1, BARD1, BRWD1, FAF1, ADIPOQ, RELN, ST6GAL1, IKBKB, HECW2, PBX3
Column: mmc1.xlsx-ST_6-Unnamed_119
Caption: Multimedia component 1

Genes (97): MAPK8, MTDH, ERG, CCND3, PCM1, CNOT1, ATM, DOCK2, RELN, KATNBL1, PIP4K2A, FER, SMYD3, BBS9, KIT, JARID2, PPARG, CAPZA1, OSMR, SLC1A3, FGD4, BCL2, FNIP1, RAP1A, PRKD1, BAZ1A, COA1, BIRC6, EYA2, PAFAH1B1, IQSEC1, SORT1, CRIM1, ARID2, CTSB, IFI16, ENTPD1, SIPA1L1, EXT1, FARP1, EPAS1, RALGAPA2, ABCA1, SOS1, PTPN2, RBPJ, SEMA3A, CDC27, KALRN, HTT, NUS1, ATR, IQGAP1, NRP2, ROR2, FOXK2, MAGI2, CDK17, CBFB, DEK, MSR1, SGMS1, VSIG4, WWTR1, RNF111, ARID5B, NR3C1, PDE4B, BCAS3, NIPBL, ROCK1, VCAN, TANK, CAMK1D, CUX1, RHOJ, SDCCAG8, MTHFD1L, AGFG1, SAMSN1, FANCI, NHSL1, YAP1, ROCK2, LDLRAD4, ADRA1A, ADIPOQ, NCAPG2, KIRREL3, NSD1, ARHGAP15, SEMA6A, BARD1, IGF1, NRXN1, CR1, SIPA1L3
Column: mmc1.xlsx-ST_6-Unnamed_120
Caption: Multimedia component 1

Genes (92): KIT, FUS, DOCK5, ASPH, SGK3, NAIP, RPS6KA2, SOS2, DIP2B, OSBPL3, ROCK2, XRCC5, MARK3, RTN4, BCL6, SOS1, FLNB, ASH1L, EPC2, KNTC1, BCL2, PPARG, MYO9B, RASGRP3, ZEB2, GATAD2B, HIF1A, SMAD1, MACF1, PRKCB, ATM, USP33, FGD4, FBXL5, TBCK, CD247, NRXN3, FOXO1, ERC1, RHOJ, LRRK2, AGTPBP1, SOD2, CBL, SH2B3, B2M, DIP2A, CDK19, DKK2, NCAM2, HSPG2, ROR2, STAT3, ETV6, ZNF536, BIRC6, NUS1, RB1, NFE2L2, FNIP1, EGFR, BAZ1A, BRCA1, PDE3B, PAK2, CAT, RNF149, NSD1, RREB1, CUL3, IRS2, KYNU, LIMA1, LEPR, CAPZB, ACTR2, RNF13, SEMA3D, SNX9, ACVR1C, PUM2, SPRED1, ADRA1A, NRP2, IKBKB, CREBBP, PDE4B, CUX1, ITCH, PHIP, IRAK3, PIEZO2
Column: mmc1.xlsx-ST_6-Unnamed_121
Caption: Multimedia component 1

Paper: PMC10770621 (part 5 of 11)
